Paper: PMC5993672
Gene lists read by software from the paper's tables and supplementary files (Rummagene). Names were converted to human gene symbols, whatever the organism studied; row order is not kept.

Column: gim2017155x5.docx-0-Gene
Caption: Click here for additional data file
Genes (163): CD109 LITAF DGKH TRAM1 LMTK3 DEPDC5 MTTP FNDC1 RDX GPRC6A CCDC159 MECOM CARD16 NCOR2 NLN UCP3 TNFRSF11A DNAH17 IL11RA SPTBN1 ZNF407 KRT27 CNTN3 GAPVD1 CCDC88A WFIKKN2 SPMIP5 WDR64 CNTNAP4 DDI2 NAV3 ZFHX3 IFT27 OR9G9 EGFLAM CAP2 AEN UGT2B11 MINAR1 MT4 SDK2 NLRP8 ALS2 AGBL1 TTC29 GTF2IRD2 SYT17 UBR4 NR2E3 TP63 PLCL1 KAT6B TACR1 GPR37L1 THBS2 CLNK DNAJC30 SNTG2 NOC4L SLC22A23 ZNF124 GAA FMN2 MUC12 MED1 PTPRQ GRM4 LRRIQ1 XPO7 CACHD1 TNIP1 TSPEAR AKAP13 UGT2B7 CDH19 PALS1 OR7E24 ASAH1 NQO2 WASHC5 KDM1B NPAP1 NDST1 ACTR3C LRP2 RAVER1 WARS1 PTPRN MYO16 CPTP MYOM2 KCNV2 UNC13B SLC44A2 GALNT9 FAM110D GABPB2 UHRF2 ZNF106 CORO7 TM6SF1 NRXN3 ATN1 OSBPL1A SNRNP200 NDST3 PRR4 PACRG RP1 SOX30 SLC47A1 HAPLN1 ARAP2 FHOD3 LIME1 TIRAP CAPN10 SPTBN4 HECTD4 FLCN TG SIGLEC5 HROB IGFBP4 TUBD1 CDYL2 ASXL3 MYO18B MYH7B ZNF629 TUT1 SERINC5 SIRAL1 CDT1 RBPMS2 FARP1 SNAPC5 DPYS NOL10 POTEA GCN1 NOM1 VPS54 RPL14 FER1L6 BLOC1S6 RPS19 PHOSPHO2 TNIP2 FAM120C SLC25A12 SLC16A8 COQ8A LECT2 MYRF UACA IFNL1 ATG9A ZNF567 OLFML2A BCL9 PMEL FAM151A

Column: gim2017155x3.docx-0-Gene
Caption: Click here for additional data file
Genes (66): EYA4 HGF ADGRV1 PTPRQ PDZD7 CRYM WHRN LHFPL5 MYO7A ATP2B2 CCDC50 RDX POU3F4 DIAPH3 TRIOBP OTOA POU4F3 ESPN KCNJ10 FOXI1 CIB2 BSND PRPS1 SLC17A8 MYH9 MYO3A KCNE1 CDH23 USH1C GJB2 SLC26A4 KCNQ1 MYO1A DIAPH1 ACTG1 CLRN1 OTOF GJB6 CACNA1D GRXCR1 MARVELD2 MYH14 GJB3 GSDME LRTOMT SLC26A5 TMIE MYO6 PCDH15 WFS1 LOXHD1 PJVK USH1G TMC1 CLDN14 GRHL2 ESRRB TIMM8A COCH MYO15A TECTA USH2A SERPINB6 KCNQ4 TPRN TMPRSS3

Column: gim2017155x3.docx-0-ARNSHL
Caption: Click here for additional data file
Genes (29): BSND PTPRQ WHRN LRTOMT LOXHD1 MYO15A CIB2 GRXCR1 MYO7A OTOF ESPN OTOA PJVK MYO3A HGF MYO6 SLC26A5 TECTA SERPINB6 GJB6 MARVELD2 USH1C SLC26A4 TRIOBP GJB2 TPRN PCDH15 RDX CLDN14

Column: gim2017155x3.docx-0-ADNSHL
Caption: Click here for additional data file
Genes (19): MYH14 CCDC50 EYA4 DIAPH1 GJB2 MYH9 MYO6 TMC1 GJB6 COCH GSDME GJB3 KCNQ4 GRHL2 SLC17A8 POU4F3 DIAPH3 MYO7A MYO1A

Column: gim2017155x3.docx-0-SHL
Caption: Click here for additional data file
Genes (13): CIB2 KCNQ1 CACNA1D MYO7A USH2A KCNE1 ADGRV1 CLRN1 USH1C PCDH15 WHRN USH1G CDH23
